Paper: PMC12425643
Source: Rummagene, which extracts columns of genes from supplementary tables. Genes are given as human symbols even where the study used another organism, and not in the table's order.

Column: blt-23-418.nxml-Table_II-Variable_factor_or_SNP_nearest_gene
Genes (16): GPX4, HK1, G6PD, EYS, GLRX, SWAP70, IKZF1, SPTA1, PIEZO1, AQP1, MYO9B, HBB, TFB2M, SEC14L4, HBA2, ANK1
